Paper: PMC9745484 (part 9 of 24)
Source: Rummagene, which extracts columns of genes from supplementary tables. Genes are given as human symbols even where the study used another organism, and not in the table's order.

Column: JCSM-13-3106-s001.xlsx-Sheet1-name_4
Caption: and DLK1 and inhibitors of cell cycle (CDKN1C) implicating a satellite‐like cell population (Table **S2**)  Table S2. Enrichment of snSeq clusters  Click here for additional data file
Genes (2085): A1BG, A2M, AAGAB, AASS, AATF, ABAT, ABCA1, ABCA8, ABCA9, ABCD4, ABCG1, ABHD16A, ABHD3, ABI3BP, ABLIM1, ABLIM2, ABLIM3, ACAN, ACMSD, ACOT11, ACOT8, ACSF2, ACSM6, ACTA2, ACTB, ACTC1, ACTG1, ACTN2, ACTN4, ACTR10, ACTR3, ACVR2A, ACVR2B, ADAM10, ADAM12, ADAMTS10, ADAMTS16, ADAMTS2, ADAMTS20, ADAMTS4, ADAMTS5, ADAMTS9, ADAMTSL1, ADAMTSL3, ADAR, ADARB1, ADARB2, ADCY2, ADCY6, ADCY8, ADGRA2, ADGRB3, ADGRL3, ADGRV1, ADPRM, AFAP1L1, AFAP1L2, AFDN, AFF2, AFG3L2, AFMID, AGAP4, AGBL1, AGBL3, AGBL4, AGO2, AGPAT5, AHI1, AHNAK2, AIDA, AIM2, AKAP12, AKAP6, AKNA, AKR1A1, AKR1C1, AKR1C2, AKTIP, ALCAM, ALDH1L2, ALKBH1, ALPK1, ALPK2, ALPK3, AMBRA1, AMOTL1, AMOTL2, ANAPC4, ANGPTL4, ANK1, ANK3, ANKHD1, ANKRD11, ANKRD13A, ANKRD16, ANKRD27, ANKRD28, ANKRD36C, ANKRD44, ANKRD50, ANKS1A, ANKS1B, ANLN, ANO1, ANO10, ANOS1, ANTXR2, ANXA6, AP1S2, AP2A2, AP2B1, APBA2, APCDD1L, APOE, APOL2, ARAP3, ARHGAP18, ARHGAP20, ARHGAP26, ARHGAP33, ARHGAP39, ARHGAP42, ARHGEF12, ARHGEF17, ARHGEF4, ARHGEF40, ARL4A, ARL6, ARMC9, ARPP21, ARSJ, ASB18, ASB5, ASIC2, ASIP, ASL, ASPM, ASRGL1, ASS1, ASTN1, ASXL1, ASXL3, ATAD1, ATAD2, ATAT1, ATF2, ATF5, ATF6B, ATF7IP, ATG4C, ATP10A, ATP1A2, ATP2A1, ATP2A2, ATP2B1, ATP6V0A1, ATP8A2, ATP8B2, ATRNL1, ATXN1, AVIL, AZIN2, B3GALT2, B3GLCT, B4GALNT3, BAALC, BANP, BARD1, BAZ1A, BAZ2B, BBS5, BBS9, BCAM, BCAR3, BCKDHB, BCL11A, BCL11B, BCL2L11, BCL7A, BEST3, BEX2, BHLHE40, BHLHE41, BHMT2, BICC1, BICD1, BICDL1, BLCAP, BLM, BLOC1S5, BLTP3B, BMERB1, BMP1, BMP2, BMP5, BMP7, BMPER, BMPR1B, BNC2, BOC, BRCC3, BRD7, BRINP3, BRIP1, BRWD3, BTBD1, BTBD19, BTG2, BTN3A1, BTN3A3, BUB1B, C1orf54, C21orf58, C6, C7, C9orf72, CA10, CA11, CA9, CACNA1C, CACNA1D, CACNA1E, CACNA1S, CACNA2D1, CACNB1, CACNG4, CADM1, CADM2, CALCRL, CALN1, CALU, CAMTA1, CAND2, CAP2, CASQ2, CASZ1, CAV3, CAVIN4, CBFB, CBY1, CC2D2B, CCBE1, CCDC141, CCDC200, CCDC30, CCDC7, CCDC80, CCDC82, CCDC88A, CCDC88C, CCN1, CCN2, CCNL2, CCSER1, CCT6B, CD22, CD24, CD36, CD37, CD47, CD58, CD96, CDC14B, CDC25C, CDC42BPB, CDC42EP3, CDH10, CDH11, CDH12, CDH13, CDH15, CDH23, CDH4, CDHR3, CDK1, CDK10, CDK14, CDK17, CDK5RAP2, CDON, CDSN, CECR2, CELF2, CELF4, CELSR1, CENPE, CENPF, CENPI, CENPK, CENPO, CENPU, CENPV, CEP128, CEP152, CEP170, CEP20, CEP76, CEP78, CEPT1, CFAP36, CFAP96, CFH, CFL2, CGAS, CHD3, CHD7, CHL1, CHN1, CHODL, CHRM3, CHRNA1, CHRNB1, CHRND, CHRNG, CHSY3, CHTF18, CIBAR1, CIT, CIZ1, CKB, CKLF, CLASP2, CLCN5, CLDN18, CLEC11A, CLIC2, CLIP2, CLMN, CLSPN, CLSTN2, CLTCL1, CMAS, CMIP, CMTM4, CNKSR2, CNKSR3, CNMD, CNN2, CNN3, CNNM2, CNOT12, CNR1, CNTN4, CNTN5, CNTNAP2, CNTNAP5, COBL, COBLL1, COG3, COG7, COL10A1, COL11A1, COL11A2, COL12A1, COL13A1, COL14A1, COL15A1, COL16A1, COL18A1, COL19A1, COL1A1, COL1A2, COL22A1, COL23A1, COL24A1, COL25A1, COL26A1, COL27A1, COL2A1, COL3A1, COL4A2, COL4A5, COL5A1, COL5A2, COL5A3, COL6A1, COL6A2, COL6A3, COL9A1, COL9A2, COL9A3, COLGALT2, COPA, COPG2, COPZ2, COQ8A, CORO1C, CORO2B, COTL1, COX18, COX6A1, COX7C, CPA6, CPEB2, CPEB3, CPED1, CPT1C, CPXM1, CREB3L1, CREBZF, CRIM1, CRISPLD1, CRMP1, CRTC1, CRYL1, CSGALNACT1, CSMD1, CSMD2, CSNK1G3, CSRP2, CTBS, CTHRC1, CTIF, CTNNA2, CTNND2, CTNS, CTTNBP2, CUX1, CXADR, CXXC4, CYP1B1, CYP27C1, CYP7B1, CYRIB, CYYR1, DAAM1, DACH1, DACH2, DAG1, DAPK1, DAPK2, DBF4B, DBT, DCAF1, DCAF16, DCC, DCHS2, DCLK2, DCN, DCUN1D1, DCX, DDR2, DDX11, DDX3Y, DENND2C, DENND5B, DEPDC1B, DEPTOR, DES, DEUP1, DFFA, DIAPH1, DIAPH2, DIAPH3, DIPK2A, DIS3L, DISP1, DKK2, DLAT, DLC1, DLEU7, DLG2, DLG3, DLGAP1, DLGAP5, DMD, DMGDH, DNA2, DNAAF10, DNAAF9, DNAH17, DNAI3, DNAJC11, DNER, DNM1, DNM3, DOCK2, DOCK3, DOCK4, DOCK9, DOK6, DOP1B, DPF3, DPH5, DPP10, DPP6, DPP8, DPT, DPY19L2, DPYD, DPYSL2, DPYSL5, DRC11, DSCAM, DST, DTL, DTNA, DTNB, DTWD1, DTX3, DTX4, DVL3, DYNC1I1, DYSF, E2F5, E2F7, EBAG9, EBF3, ECHDC1, ECHDC2, ECT2, EDEM1, EDIL3, EDNRA, EDNRB, EEF1A1, EEF1G, EEIG2, EFCAB14, EFNA5, EGF, EGFR, EGR1, EHBP1L1, EIF2AK4, EIF4G3, ELAPOR2, ELAVL2, ELAVL3, ELAVL4, ELF2, ELF4, ELMO2, ELN, ELOB, ELOVL2, EMC10, EML5, EMP1, EMSY, ENC1, ENO3, ENOX1, ENPP2, ENSA, ENTPD7, ENTR1, ENTREP1, EP400, EPB41L2, EPB41L3, EPB41L4A, EPHA3, EPHA7, EPHB2, EPS8, EPSTI1, EPYC, ERBB3, ERBB4, ERC2, ERCC6, ESR2, ESRRG, ETS1, ETV1, EVL, EXD2, EXPH5, EXTL3, EYA2, EYA3, EYA4, EYS, EZH2, EZR, FADS2, FAM107B, FAM110B, FAM114A1, FAM114A2, FAM131A, FAM13C, FAM169A, FAM171B, FAM177A1, FAM184A, FANCD2, FANCI, FAP, FARP2, FAT3, FAT4, FAU, FBH1, FBLIM1, FBLN1, FBN1, FBN3, FBXL13, FBXL14, FBXL2, FBXO10, FBXO32, FBXO42, FBXW7, FEZ2, FGD1, FGD4, FGF11, FGF12, FGF13, FGF14, FGF18, FGF9, FGFR2, FGFR4, FHIP1A, FHL5, FHOD3, FIGN, FILIP1, FIRRM, FKBP10, FKRP, FLRT1, FLYWCH1, FMN1, FMR1, FN1, FNBP1, FNBP1L, FNBP4, FNDC1, FNDC3B, FNDC5, FOS, FOSB, FOXJ3, FOXN2, FOXN3, FOXO1, FOXP1, FOXP2, FREM2, FREM3, FRMD3, FRMD4B, FRMD5, FRMPD1, FRY, FSD1L, FSIP1, FST, FSTL3, FSTL4, FSTL5, FUS, FUT9, FXR1, FZD3, GAB2, GABBR2, GABRA2, GABRB3, GABRE, GABRG3, GALNT10, GALNT17, GALNT18, GALNT2, GALNTL6, GAP43, GAPDH, GAS6, GAS7, GASK1A, GATA6, GCNT1, GDAP1, GEMIN8, GEN1, GFPT1, GFRA1, GGNBP2, GLCE, GLI2, GLRA2, GLRB, GLT8D2, GNAO1, GNB4, GNL3L, GOLGA3, GOLGA8B, GOSR1, GPATCH2L, GPC1, GPC3, GPC4, GPC5, GPHRB, GPM6A, GPM6B, GPRC5B, GPT2, GPX4, GPX8, GRAMD1B, GREB1, GREM2, GRIA1, GRIA4, GRID1, GRID2, GRIK2, GRIK3, GRIK4, GRIK5, GRIN2B, GRIN2D, GRIP2, GRK5, GRM3, GRM5, GRM7, GRM8, GSG1L, GSN, GSTM2, GTF2IRD1, GTSE1, GXYLT2, H2AZ1, H3-3A, H4C3, HABP4, HACD1, HAPLN1, HAS2, HAUS4, HDAC4, HDAC9, HDGFL3, HECW1, HEG1, HELLS, HELQ, HERPUD1, HES1, HES6, HFM1, HGF, HHIP, HIF3A, HINT1, HIP1R, HIPK4, HMCN1, HMGA2, HMGB2, HMGN4, HNRNPC, HOXA9, HOXB2, HP1BP3, HPSE2, HRH1, HS3ST4, HS3ST5, HS6ST2, HS6ST3, HSD17B11, HSP90AA1, HSP90AB1, HSPB1, HSPB3, HSPE1, HSPH1, HTRA1, HUNK, IAH1, ID1, ID3, IDH1, IDI1, IFFO1, IFI16, IFI44, IFI44L, IFT140, IFT20, IFT43, IFT46, IGF1, IGF1R, IGF2BP3, IGF2R, IGFBP2, IGFBP4, IGFN1, IGSF1, IGSF10, IGSF11, IL1RAPL1, IL1RAPL2, IMPA2, IMPACT, INO80D, INPP4B, INTS1, INTS4, INTS6L, INTS8, IQCJ-SCHIP1, ITGA10, ITGA7, ITGA8, ITGAV, ITGB6, ITGB8, ITIH5, ITM2A, ITPR2, IVD, JADE3, JAM3, JARID2, JCAD, JPH1, JPH2, JPT1, JUN, JUNB, KALRN, KANK1, KANK4, KATNBL1, KAZN, KCNB2, KCND2, KCND3, KCNE4, KCNG1, KCNH1, KCNH5, KCNH7, KCNH8, KCNJ6, KCNMA1, KCNMB2, KCNMB4, KCNN2, KCNN3, KCNQ5, KCTD8, KDM3B, KDM6A, KHDRBS1, KHDRBS2, KHDRBS3, KIAA0232, KIAA0753, KIAA1217, KIAA1549, KIAA1549L, KIAA1755, KIF11, KIF13B, KIF14, KIF15, KIF18A, KIF18B, KIF1B, KIF20B, KIF21A, KIF23, KIF24, KIF2C, KIF3C, KIF4A, KIFC3, KIN, KIRREL3, KIT, KLC1, KLF5, KLF6, KLHDC2, KLHDC8A, KLHL12, KLHL13, KLHL14, KLHL23, KLHL29, KLHL3, KLHL31, KLHL41, KLRK1, KMT5B, KNL1, KPNA2, KPNB1, KREMEN1, KREMEN2, KY, L3MBTL4, LAMA1, LAMA2, LAMA4, LAMA5, LAMC3, LAP3, LARS1, LASP1, LBH, LCORL, LDB2, LDB3, LDHA, LDLR, LDLRAD4, LEF1, LEMD1, LENG8, LEPROT, LHFPL2, LHFPL3, LIFR, LIMA1, LIMCH1, LIMD1, LIN28B, LIN9, LINC02798, LIPG, LMCD1, LMNB1, LMO7, LMOD3, LNX2, LOXL2, LOXL3, LPAR1, LPAR2, LRIG3, LRMDA, LRP1, LRP1B, LRP4, LRP5, LRP8, LRRC17, LRRC39, LRRC8B, LRRFIP1, LRRK2, LRRN2, LRRN3, LRRTM3, LRRTM4, LSS, LTBP3, LTBP4, LURAP1L, LUZP2, LYPD6, LYPD6B, LZTS1, MACROD1, MACROD2, MAGI1, MAGI3, MALRD1, MAML2, MAML3, MAMLD1, MAMSTR, MAN1A1, MAP1LC3C, MAP2, MAP2K4, MAP3K12, MAP3K14, MAP3K5, MAP4, MAPK1, MAPK10, MAPK4, MAPK8IP3, MAPT, MARCHF1, MARCHF3, MARCHF7, MARK1, MATN2, MBNL2, MBOAT2, MBP, MBTPS1, MBTPS2, MCCC2, MCEE, MCF2L, MCM7, MCTP1, MCTP2, MCU, MDC1, MDFIC, MDGA1, ME3, MEAK7, MECOM, MED13, MEF2C, MEGF10, MEIS1, MELK, MEOX2, MET, METTL3, MFAP4, MFHAS1, MGAT4A, MGAT4C, MGME1, MGP, MGST1, MICAL1, MICAL3, MICALL1, MID1, MIER1, MIF, MISFA, MITD1, MITF, MKI67, MKRN3, MKX, MLF1, MLIP, MMP14, MMP16, MNMIP1, MOB1B, MON1B, MORC4, MPP7, MPPED2, MPRIP, MRC2, MRE11, MRFAP1, MRI1, MRLN, MROH8, MROH9, MRPS31, MSI2, MSL3, MSN, MSR1, MT-CO2, MTBP, MTCH2, MTCL1, MTCL3, MTERF1, MTFR1, MTHFR, MTMR1, MTMR12, MTMR2, MTMR9, MTREX, MTSS1, MTUS1, MTUS2, MUSK, MVB12B, MVP, MXRA8, MYADM, MYBPC1, MYBPH, MYH15, MYH3, MYH8, MYL1, MYL11, MYL4, MYL6B, MYLK4, MYO10, MYO15B, MYO16, MYO18A, MYO18B, MYO1B, MYO5A, MYO5C, MYO6, MYOF, MYOG, MYOM1, MYOM2, MYOM3, MYOT, MYOZ2, MYOZ3, MYPN, MYT1L, N4BP1, NAA11, NAA35, NAALADL2, NACA, NALF1, NAV2, NAV3, NBEAL1, NCALD, NCAM1, NCAPD2, NCAPG, NCAPG2, NCKAP1, NCKAP5, NCKAP5L, NDC80, NDST3, NDST4, NDUFA10, NDUFA13, NDUFB9, NEB, NEDD4L, NEFM, NEGR1, NELL1, NELL2, NES, NETO2, NFASC, NFIA, NFIX, NFKBIZ, NHS, NHSL2, NIBAN1, NID2, NIPAL2, NKAIN1, NKAIN2, NKAIN3, NKAIN4, NKD1, NLGN1, NLGN4X, NMD3, NME3, NMNAT1, NNAT, NOL4, NOPCHAP1, NOSTRIN, NOTCH1, NOTCH3, NPAS2, NPAS3, NPC1, NPNT, NR2F2, NR3C1, NR6A1, NRBP2, NRCAM, NREP, NRG1, NRK, NRP1, NRXN1, NRXN3, NSD2, NSL1, NT5C, NTF3, NTN1, NTN4, NTNG1, NTRK2, NTRK3, NUAK1, NUB1, NUCB2, NUDCD1, NUDT5, NUMBL, NUP210L, NUP58, NUSAP1, NXPH1, NXPH2, OAF, OBSCN, OCA2, ODAD2, ODC1, OFD1, OGFRL1, OGT, OLFM2, ONECUT2, OPN1SW, OPTN, ORAI2, ORC2, OSBP, OSBPL3, OTUD7A, OVOL2, P2RY14, P3H2, P4HA2, PACSIN2, PAFAH1B3, PAG1, PAK2, PAK5, PALB2, PALM2AKAP2, PALMD, PAMR1, PANK1, PAPPA2, PAPSS1, PARD3B, PARM1, PARP4, PARPBP, PAX2, PAX3, PAX7, PAXBP1, PBX3, PBX4, PC, PCDH10, PCDH11X, PCDH11Y, PCDH15, PCDH17, PCDH9, PCDHGA10, PCLO, PCM1, PCTP, PDE10A, PDE1C, PDE3B, PDE4A, PDE4B, PDE4D, PDE4DIP, PDE5A, PDE7A, PDE7B, PDGFC, PDGFRB, PDGFRL, PDIA5, PDLIM3, PDLIM5, PDZRN3, PDZRN4, PEG10, PENK, PER1, PEX10, PEX26, PEX3, PEX5L, PGAP1, PGBD5, PGCKA1, PGM1, PGM3, PGS1, PHACTR3, PHC1, PHC2, PHEX, PHF21B, PHKA2, PHLDB1, PHLDB2, PHLPP1, PHTF1, PHYHIPL, PI15, PI4K2A, PIAS2, PIEZO2, PIK3C2B, PIK3C2G, PIK3CA, PIK3R1, PIK3R3, PIP5K1A, PITX2, PKDCC, PKHD1, PKIA, PLA2G4A, PLAC1, PLAC9, PLAT, PLCE1, PLCH1, PLCL1, PLD1, PLEKHA4, PLEKHA5, PLEKHA7, PLEKHG4B, PLEKHH1, PLEKHH2, PLK2, PLPP3, PLPPR1, PLS3, PLXDC2, PLXNA2, PLXNA3, PLXNB1, PLXNB2, PMEPA1, PNN, POGZ, POLD3, POLE2, POLQ, POLR3E, POM121, POMT1, POPDC1, POSTN, POU6F2, PPARG, PPARGC1A, PPDPF, PPM1L, PPP1R14B, PPP1R14C, PPP1R15A, PPP2R2B, PPP2R5E, PPP3CC, PPP4R1, PRAG1, PRC1, PRDM16, PRDX2, PRELID3A, PREX1, PREX2, PRICKLE1, PRKAA2, PRKAG2, PRKAR1B, PRKAR2B, PRKCB, PRKCE, PRKCH, PRKRA, PRKRIP1, PRKX, PRLR, PRMT7, PRMT9, PROCR, PROM1, PROS1, PROX1, PRPSAP2, PRR3, PRRX1, PRSS23, PRUNE2, PSME4, PSORS1C1, PTCH2, PTCHD4, PTGIR, PTGIS, PTMA, PTPRD, PTPRJ, PTPRN2, PTPRO, PTPRT, PTPRZ1, PTS, PTTG1IP, PUM1, PUM2, PUS7, PXN, PXYLP1, PYGB, PZP, QKI, RAB23, RAB26, RAB3C, RAB3IP, RAB5B, RAB7A, RACGAP1, RAD51AP1, RAD51B, RAD9A, RAI1, RALGDS, RALGPS2, RAN, RAP1B, RAPGEF1, RAPGEF5, RAPSN, RARRES2, RASGEF1B, RASGRP1, RASL12, RASSF2, RASSF3, RASSF4, RASSF8, RASSF9, RBCK1, RBFOX1, RBFOX3, RBM12B, RBM20, RBM24, RBM39, RBM4, RBMS1, RBMS2, RBMS3, RBPJ, RCAN2, RCC1, RCN3, RDH11, REEP1, RELL1, REPS1, RERE, RERG, RERGL, RESF1, RFNG, RFTN2, RFX4, RGMA, RGS12, RGS6, RGS7, RHBDL3, RHOT1, RIF1, RIMS1, RIPOR2, RMDN2, RND3, RNF103, RNF115, RNF130, RNF144A, RNF144B, RNF150, RNF157, RNF212, RNF212B, RNF24, RNF44, RNFT2, ROR1, ROR2, RPE, RPIA, RPL10A, RPL11, RPL13A, RPL14, RPL15, RPL17, RPL18, RPL18A, RPL19, RPL21, RPL23, RPL23A, RPL24, RPL27, RPL28, RPL29, RPL3, RPL32, RPL34, RPL35, RPL35A, RPL37, RPL37A, RPL38, RPL39, RPL5, RPL7A, RPL8, RPL9, RPLP1, RPLP2, RPRD2, RPS10, RPS11, RPS12, RPS14, RPS15, RPS15A, RPS16, RPS17, RPS18, RPS19, RPS2, RPS20, RPS21, RPS23, RPS27, RPS27A, RPS28, RPS29, RPS3, RPS3A, RPS4X, RPS5, RPS6, RPS6KA2, RPS6KA5, RPS7, RPS9, RPSA, RRAGD, RRBP1, RREB1, RRM2, RSAD2, RSBN1L, RTKN, RTKN2, RTN1, RTN4, RUFY2, RUFY3, RUNX1, RWDD3, RYR1, RYR2, SACS, SALL3, SAMD11, SAMD12, SAMD3, SAMD4A, SAXO1, SCAMP2, SCAMP4, SCARB2, SCD5, SCML1, SCN1A, SCN3A, SCN3B, SCN8A, SCN9A, SCRIB, SCUBE2, SDAD1, SDC2, SEC16B, SEC22B, SEC24D, SEC31A, SELENOW, SEMA3A, SEMA3C, SEMA3D, SEMA3E, SEMA5B, SEMA6A, SEMA6D, SENP2, SEPTIN1, SEPTIN4, SERPINE2, SERPINI1, SETDB2, SFMBT1, SFMBT2, SFRP1, SFRP2, SFRP4, SGCA, SGCZ, SGPL1, SH3BP2, SH3BP4, SH3PXD2B, SH3RF1, SH3RF3, SHANK2, SHC3, SHFL, SHISA6, SHISA9, SHOC2, SHROOM2, SIM1, SINHCAF, SIPA1L2, SIRT3, SKIC8, SKIL, SKP2, SLAIN1, SLC12A2, SLC12A7, SLC16A10, SLC16A9, SLC1A2, SLC1A3, SLC22A23, SLC23A2, SLC24A2, SLC24A3, SLC25A17, SLC25A3, SLC25A6, SLC29A2, SLC2A1, SLC2A9, SLC35A1, SLC35A5, SLC35B3, SLC35E2B, SLC35E3, SLC35F1, SLC35F3, SLC35F4, SLC37A3, SLC38A1, SLC39A11, SLC41A2, SLC44A2, SLC44A5, SLC4A10, SLC4A4, SLC51B, SLC60A2, SLC6A1, SLC6A6, SLC71A2, SLC7A11, SLC8A3, SLC9C1, SLC9D1, SLCO5A1, SLFN11, SLIT1, SLIT2, SLIT3, SLMAP, SMAP1, SMCO4, SMIM3, SMOC1, SMOC2, SMPX, SMTN, SMYD1, SNCA, SNCAIP, SND1, SNORC, SNRPF, SNRPN, SNTB1, SNTG1, SNX18, SOAT1, SOCS5, SON, SORBS2, SORBS3, SORCS3, SORT1, SOX11, SOX5, SOX6, SP1, SP100, SP110, SP140L, SP3, SPACA6, SPARC, SPARCL1, SPATA1, SPC25, SPDYE5, SPECC1, SPEG, SPHKAP, SPOCK3, SPON1, SPON2, SPRY1, SPRY2, SPSB4, SPTAN1, SPTB, SPTBN4, SRA1, SREK1, SRGAP3, SRL, SRPK3, SRPX, SRRM3, SRRM4, SSBP2, SSBP3, SSC5D, SSH2, SSR1, ST3GAL4, ST6GAL1, ST6GAL2, ST6GALNAC5, ST8SIA1, ST8SIA2, ST8SIA4, STAG3, STAMBP, STAMBPL1, STAT6, STIL, STIMATE, STK17B, STK26, STK3, STK32B, STMN1, STMN2, STON2, STRBP, STRIP2, STRN, STS, STUM, STX2, STX5, STXBP5L, STXBP6, STYXL1, SUGCT, SULF1, SULT1A1, SUSD4, SVIL, SWT1, SYNE2, SYNJ2, SYNPO, SYT1, SYT14, SYT2, SYTL2, SYTL3, TAC1, TACC2, TACC3, TACR1, TACR3, TAF1, TAF8, TAGLN3, TANC1, TAOK3, TAPBP, TATDN1, TBC1D1, TBC1D8B, TBL1X, TBL1Y, TBL2, TBX1, TBX15, TBX18, TBX3, TCEA1, TCEAL3, TCF7L1, TCF7L2, TDP1, TEAD1, TEAD4, TEC, TECPR1, TEFM, TENM2, TENM4, TENT5A, TES, TFDP2, TFPI, TGFB3, TGFBR1, TGFBR2, TGFBR3, THBS1, THBS2, THRB, THSD4, TIAM1, TIGD7, TIMP1, TIPIN, TLL1, TM6SF1, TMBIM4, TMCC3, TMED3, TMED5, TMED8, TMEFF1, TMEFF2, TMEM100, TMEM106A, TMEM114, TMEM116, TMEM117, TMEM131L, TMEM132A, TMEM132B, TMEM132C, TMEM132D, TMEM134, TMEM170B, TMEM176B, TMEM184C, TMEM196, TMEM214, TMEM259, TMEM26, TMEM263, TMEM38A, TMEM38B, TMEM44, TMEM45A, TMEM47, TMEM63A, TMEM87A, TMEM87B, TMPRSS11A, TMTC1, TMTC4, TMUB2, TNC, TNFRSF10B, TNFRSF21, TNFRSF25, TNIK, TNN, TNNI1, TNNT1, TNNT2, TNNT3, TNPO2, TNPO3, TNS1, TNS3, TNXB, TOGARAM1, TOMM70, TOP2A, TOX, TOX3, TP53I3, TP63, TPCN1, TPD52, TPD52L1, TPI1, TPM1, TPM4, TPP2, TPR, TPX2, TRABD2B, TRAF4, TRAFD1, TRAK1, TRAP1, TRDN, TREH, TRIM26, TRIM33, TRIM36, TRIM38, TRIM52, TRIM54, TRIM55, TRIM72, TRIO, TRIQK, TRIT1, TRMT10B, TRMT9B, TRPC4, TRPM3, TRPS1, TRUB1, TSBP1, TSEN54, TSHZ1, TSHZ2, TSLIG3A, TSPAN11, TSPAN12, TSPAN4, TSPAN7, TSPAN9, TSTD3P, TTLL7, TTN, TTYH2, TUBA1A, TUBB2B, TUBB6, TUBD1, TUT7, TVP23A, TWIST2, TXNDC16, TXNIP, TXNRD1, UBA52, UBASH3B, UBB, UBE2E2, UBE2G2, UBE3A, UBL3, UBXN2B, UCHL1, UCHL3, UEVLD, UFL1, UNC13C, UNC45B, UNC5B, UNC5C, UNC5D, UNC79, UQCRB, USO1, USP3, USP4, USP5, USP53, VANGL2, VAT1L, VCAN, VCL, VEGFA, VEGFC, VEPH1, VEZT, VGLL2, VGLL3, VPS29, VPS39, VSIG10L2, VWCE, VWDE, WASF1, WDFY1, WDFY2, WDR17, WDR35, WDR44, WDSUB1, WEE1, WIPF1, WIPF3, WNK2, WNT5A, WSCD1, WWC1, WWC2, WWP2, WWTR1, XIRP2, XKR4, XKR6, XPA, XPO4, XPO6, XRCC5, YAF2, YAP1, YARS1, YJU2B, YPEL1, ZBTB1, ZBTB18, ZBTB20, ZBTB37, ZBTB46, ZBTB48, ZC3H6, ZCCHC24, ZCCHC7, ZCWPW1, ZDHHC14, ZDHHC17, ZDHHC9, ZEB1, ZEB2, ZFHX3, ZGRF1, ZIC1, ZIC4, ZMAT4, ZMIZ1, ZMYM1, ZNF106, ZNF138, ZNF154, ZNF32, ZNF33B, ZNF385B, ZNF385D, ZNF397, ZNF423, ZNF440, ZNF449, ZNF516, ZNF536, ZNF559, ZNF565, ZNF608, ZNF618, ZNF621, ZNF626, ZNF682, ZNF69, ZNF704, ZNF714, ZNF766, ZNF804A, ZNF804B, ZNF808, ZNF814, ZNF93, ZNG1B, ZNRF1, ZNRF2, ZNRF3, ZSCAN18, ZSWIM6, ZZEF1
